Paper: PMC9107748
Source: Rummagene, which extracts columns of genes from supplementary tables. Genes are given as human symbols even where the study used another organism, and not in the table's order.

Column: 12014_2022_9352_MOESM1_ESM.docx-1-Genes
Caption: Seven breast cancer cell lines, BT474, ZR75-**1**  Additional file 1. Additional Tables S1–S13
Genes (27): ALOX15B AR AZGP1 CXCL12 CYP4F3 CYP4F8 DKK1 DKK2 ESR1 FKBP5 GAPDH GCSAM HAAO HPRT1 KLK2 KLK3 MYBPC1 NABP1 NDC80 PGR RANBP3L S100P UGT2B11 UGT2B28 WNT6 ZBTB16 ZPLD1

Column: 12014_2022_9352_MOESM1_ESM.docx-3-DHT-regulated_genes
Caption: Seven breast cancer cell lines, BT474, ZR75-**1**  Additional file 1. Additional Tables S1–S13
Genes (195): ABCC11 ABCC12 ACSM1 ADARB2 ADCY2 ADH1C ADRB1 ADRB2 AKR1C3 ALCAM ALDH1A3 ALLC ALOX15B AMIGO2 ANKK1 ANKRD1 ANXA1 AQP3 AREG ARHGAP6 ARMC12 ASCL1 ASRGL1 ATP1A4 AZGP1 BANK1 BCAT1 BCL2 BCL6 C11orf91 C1orf116 CA2 CALD1 CASQ1 CAV1 CBLN2 CCDC152 CDH11 CLDN8 CNTNAP2 CROT CSPG4 CTNNA2 CTTNBP2 CXCL12 CXCL13 CYP2A6 CYP4F12 CYP4F3 CYP4F8 DAB2 DKK1 DKK2 DLC1 DNAJC5B DNASE2B DRD2 EAF2 EPGN FAM135B FAM184B FAM209B FERMT1 FKBP5 FRMD3 GCSAM GFRA1 GJA1 GLIS1 GNMT GPM6A HAAO HPGD HRH3 HTR7 IGF1 IQGAP2 ISX KCNF1 KCNG3 KCNJ13 KCNK5 KCNQ5 KLK11 KLK12 KLK2 KLK3 LAMA3 LAMC2 LBH LDB3 LGR6 LRFN2 LRG1 LRRC63 LRTM2 MAOA MAP1A MAP3K15 MAPK4 MC3R MCAM MICOS10-NBL1 MME MSMP MYBPC1 MYLK3 MYOZ1 NABP1 NKX2-3 NKX3-1 NKX6-1 NLGN4X NR0B2 NXNL2 NXPH1 NXPH3 OLR1 OR2B6 PADI3 PCDH20 PCDH9 PCED1B PDK4 PGAM2 PGBD5 PGC PGR PHGR1 PHLDB2 PHOSPHO1 PID1 PIP PLA2G2A PLA2G5 PLCE1 PMEPA1 PNMT POU3F3 PPP3CA PRR16 PSCA PTGER3 PTGES3L RAB3B RANBP3L RARB RASSF2 RIPOR2 RPS17 SCGB2A1 SEC14L2 SEMA6D SERHL2 SHROOM4 SLC11A1 SLC15A2 SLC15A5 SLC23A1 SLC26A3 SLC2A12 SLC5A2 SLC6A14 SLC9C1 STEAP2 STON2 SUSD3 SYNDIG1 SYNPO2 SYNPO2L TARP TAT TEX22 TGM2 TMEM121B TMEM132E TMEM176B TMEM272 TMTC2 TPD52 TSPAN7 TTLL6 TUBA3E UGT1A6 UGT2B10 UGT2B11 UGT2B15 UGT2B17 UGT2B28 WNT10B WNT6 ZBTB16 ZNF385B ZNF488 ZPLD1

Column: 12014_2022_9352_MOESM1_ESM.docx-3-PROG-regulated_genes
Caption: Seven breast cancer cell lines, BT474, ZR75-**1**  Additional file 1. Additional Tables S1–S13
Genes (212): A2ML1 ABAT ACAP1 ACE ACE2 ADAMTS18 ADAMTS9 ADCY2 ADIPOQ AFAP1L2 AFP AKR1B1 AKR1B10 ALDH1A2 ALDH1L2 ALOX12B ANKFN1 ANKRD1 ANP32E AOX1 AREG ARL5C ARMC12 ARSJ ASCL1 AZGP1 BBOX1 BDKRB1 BMP3 CACNA2D3 CALCR CALD1 CALHM3 CAPN6 CASP14 CCDC78 CD36 CDH5 CDKN2C CDKN2D CENPA CENPE CENPF CNGA2 COL12A1 CR2 CST1 CST4 CTNNA2 CXCL12 CXCL13 CYP2C9 CYP4F12 CYP4F3 DCX DDC DDIT4L DEPDC1B DKK2 DLGAP5 DNAH12 DNAH6 EDN1 EGR3 EGR4 ENDOU EPHA8 FAM178B FAM184B FBXO43 FGFBP2 FKBP5 FLT4 FMO1 FOSB FPR3 GFRA1 GJA1 GP2 GPX3 GRM2 GSDMC GSTA3 H1-5 HAAO HEG1 HMMR HOXD3 HS3ST6 HTRA1 IFITM1 INPP5D IRGM IRX1 ITGB3 JAKMIP1 JAZF1 KCNC1 KCNF1 KCNH1 KCNH2 KCNH7 KCNQ5 KIF20A KLHL23 KLK11 KLK12 KPNA7 KRT1 KRT2 KRT5 KRT72 KYNU LAMA3 LGALS1 LMTK1 LRRTM4 LYN MAMDC2 MAML2 MAN1A1 MAPK4 MATN3 MME MMP13 MTUS2 MYBPC1 MYH15 MYLK2 MYO18A MYO1G NCAM1 NDC80 NECAB2 NEURL1B NME9 NPAS3 NPB NT5E NXPH3 OLFML2A OLR1 OR2B6 PASD1 PCDHA10 PCDHGB2 PCP4 PGAM2 PGC PGR PHACTR1 PHGR1 PIF1 PKD1L2 PLAAT2 PLB1 PLCE1 PLCL1 PLEKHS1 PLK1 PLPPR1 PNMT PRSS54 PSRC1 PTGER3 PTGS1 PTTG1 PWWP3B PXMP4 RASAL3 RASD1 RASGRP1 RBP2 RDH5 RIPOR2 RIPPLY3 RNF150 RPGRIP1 RUMY2 S100P SCNN1B SEMA6A SEPTIN5 SERPINA11 SLC2A9 SLC47A1 SLC4A8 SLIT1 SNORC SNRPN SOX2 SULT1E1 SYNDIG1 SYNGR4 SYT9 TFF1 TFF2 TFPI2 TGFBR3 TINAGL1 TMEM132E TMEM91 TMPRSS4 TSPAN7 UGT2B17 VIM VIPR2 VSTM2L WNT10B YBX2 ZDBF2 ZNF556

Column: 12014_2022_9352_MOESM1_ESM.docx-4-Gene_Name
Caption: Seven breast cancer cell lines, BT474, ZR75-**1**  Additional file 1. Additional Tables S1–S13
Genes (23): ALOX15B AR AZGP1 CXCL12 CYP4F3 CYP4F8 DKK1 DKK2 FKBP5 HAAO KLK2 KLK3 MYBPC1 NABP1 NDC80 PGR PMEPA1 RANBP3L S100P UGT2B11 UGT2B28 WNT6 ZBTB16

Column: 12014_2022_9352_MOESM1_ESM.docx-5-Final_PRM_peptide_list
Caption: Seven breast cancer cell lines, BT474, ZR75-**1**  Additional file 1. Additional Tables S1–S13
Genes (9): ALOX15B AZGP1 CXCL12 DKK1 KLK3 NABP1 NDC80 PGR S100P

Column: 12014_2022_9352_MOESM1_ESM.docx-8-Gene_name
Caption: Seven breast cancer cell lines, BT474, ZR75-**1**  Additional file 1. Additional Tables S1–S13
Genes (20): ACSM1 ALDH1A3 ALOX15B ANXA1 AZGP1 BCL2 CROT CXCL12 CYP2A6 CYP4F12 CYP4F3 DKK1 FKBP5 HPGD IQGAP2 NKX3-1 PGR PMEPA1 TPD52 WNT6

Column: 12014_2022_9352_MOESM1_ESM.docx-11-Gene_name
Caption: Seven breast cancer cell lines, BT474, ZR75-**1**  Additional file 1. Additional Tables S1–S13
Genes (22): ALOX15B AR AZGP1 CXCL12 CYP4F3 CYP4F8 DKK1 DKK2 FKBP5 HAAO KLK2 KLK3 MYBPC1 NABP1 NDC80 PGR PMEPA1 RANBP3L UGT2B11 UGT2B28 WNT6 ZBTB16

Column: 12014_2022_9352_MOESM3_ESM.xlsx-Cancer-related_genes_KEGG-Table_4
Caption: Seven breast cancer cell lines, BT474, ZR75-1, T47D, MCF7, MDA-MB-45**3**  Additional file 3. Additional Tables S1-S6
Genes (392): ABL1 ADCY1 ADCY2 ADCY3 ADCY4 ADCY5 ADCY6 ADCY7 ADCY8 ADCY9 AGTR1 AKT1 AKT2 AKT3 APC APC2 APPL1 AR ARAF ARHGEF1 ARHGEF11 ARHGEF12 ARNT ARNT2 AXIN1 AXIN2 BAD BAX BCL2 BCL2L1 BCR BDKRB1 BDKRB2 BID BIRC2 BIRC3 BIRC5 BIRC7 BMP2 BMP4 BRAF BRCA2 CASP3 CASP8 CASP9 CBL CBLB CBLC CCDC6 CCND1 CCNE1 CCNE2 CDC42 CDH1 CDK2 CDK4 CDK6 CDKN1A CDKN1B CDKN2A CDKN2B CEBPA CHUK CKS1B CKS2 COL4A1 COL4A2 COL4A3 COL4A4 COL4A5 COL4A6 CREBBP CRK CRKL CSF1R CSF2RA CSF3R CTBP1 CTBP2 CTNNA1 CTNNA2 CTNNA3 CTNNB1 CUL2 CXCL12 CXCL8 CXCR4 CYCS DAPK1 DAPK2 DAPK3 DCC DVL1 DVL2 DVL3 E2F1 E2F2 E2F3 EDNRA EDNRB EGF EGFR EGLN1 EGLN2 EGLN3 ELOB ELOC EP300 EPAS1 ERBB2 ETS1 F2R F2RL3 FADD FAS FASLG FGF1 FGF10 FGF11 FGF12 FGF13 FGF14 FGF16 FGF17 FGF18 FGF19 FGF2 FGF20 FGF21 FGF22 FGF23 FGF3 FGF4 FGF5 FGF6 FGF7 FGF8 FGF9 FGFR1 FGFR2 FGFR3 FH FLT3 FLT3LG FN1 FOS FOXO1 FZD1 FZD10 FZD2 FZD3 FZD4 FZD5 FZD6 FZD7 FZD8 FZD9 GLI1 GLI2 GLI3 GNA11 GNA12 GNA13 GNAI1 GNAI2 GNAI3 GNAQ GNAS GNB1 GNB2 GNB3 GNB4 GNB5 GNG10 GNG11 GNG12 GNG13 GNG2 GNG3 GNG4 GNG5 GNG7 GNG8 GNGT1 GNGT2 GRB2 GSK3B GSTP1 HDAC1 HDAC2 HGF HHIP HIF1A HRAS HSP90AA1 HSP90AB1 HSP90B1 IGF1 IGF1R IKBKB IKBKG IL6 ITGA2 ITGA2B ITGA3 ITGA6 ITGAV ITGB1 JAK1 JUN JUP KIT KITLG KLK3 KRAS LAMA1 LAMA2 LAMA3 LAMA4 LAMA5 LAMB1 LAMB2 LAMB3 LAMB4 LAMC1 LAMC2 LAMC3 LEF1 LPAR1 LPAR2 LPAR3 LPAR4 LPAR5 LPAR6 MAP2K1 MAP2K2 MAPK1 MAPK10 MAPK3 MAPK8 MAPK9 MAX MDM2 MECOM MET MITF MLH1 MMP1 MMP2 MMP9 MSH2 MSH3 MSH6 MTOR MYC NCOA4 NFKB1 NFKB2 NFKBIA NKX3-1 NOS2 NRAS NTRK1 PAX8 PDGFA PDGFB PDGFRA PDGFRB PGF PIK3CA PIK3CB PIK3CD PIK3CG PIK3R1 PIK3R2 PIK3R3 PIK3R5 PLCB1 PLCB2 PLCB3 PLCB4 PLCG1 PLCG2 PLEKHG5 PML PPARD PPARG PRKACA PRKACB PRKACG PRKCA PRKCB PRKCG PTCH1 PTCH2 PTEN PTGER1 PTGER2 PTGER3 PTGER4 PTGS2 PTK2 RAC1 RAC2 RAC3 RAD51 RAF1 RALA RALB RALBP1 RALGDS RARA RARB RASGRP1 RASGRP2 RASGRP3 RASGRP4 RASSF1 RASSF5 RB1 RBX1 RELA RET RHOA ROCK1 ROCK2 RUNX1 RUNX1T1 RXRA RXRB RXRG SHH SKP2 SLC2A1 SMAD2 SMAD3 SMAD4 SMO SOS1 SOS2 SPI1 STAT1 STAT3 STAT5A STAT5B STK4 SUFU TCF7 TCF7L1 TCF7L2 TFG TGFA TGFB1 TGFB2 TGFB3 TGFBR1 TGFBR2 TP53 TPM3 TPR TRAF1 TRAF2 TRAF3 TRAF4 TRAF5 TRAF6 VEGFA VEGFB VEGFC VEGFD VHL WNT1 WNT10A WNT10B WNT11 WNT16 WNT2 WNT2B WNT3 WNT3A WNT4 WNT5A WNT5B WNT6 WNT7A WNT7B WNT8A WNT8B WNT9A WNT9B XIAP ZBTB16

Column: 12014_2022_9352_MOESM3_ESM.xlsx-AR-regulated_cancer_genes-Table_5
Caption: Seven breast cancer cell lines, BT474, ZR75-1, T47D, MCF7, MDA-MB-45**3**  Additional file 3. Additional Tables S1-S6
Genes (141): ABL1 ADCY1 ADCY3 ADCY9 APPL1 AR BAD BAX BCL2 BCL2L1 BCR BID BIRC3 BIRC5 BRAF BRCA2 CASP3 CASP8 CASP9 CCND1 CCNE1 CCNE2 CDK2 CDK4 CDKN2A CDKN2B CHUK CKS1B CKS2 CRK CTBP1 CTBP2 CTNNA1 CTNNA2 CTNNB1 CUL2 CXCR4 CYCS DAPK1 DAPK3 E2F1 E2F2 E2F3 EGLN3 EP300 F2R FADD FAS FGF13 FH FN1 FOS FOXO1 FZD3 FZD5 FZD6 FZD8 GLI3 GNA12 GNAI3 GNAQ GNB1 GNB2 GNB4 GNG12 GNG4 HDAC2 HIF1A HSP90AA1 HSP90AB1 HSP90B1 IGF1R ITGA2 ITGA6 ITGAV ITGB1 JAK1 JUN KITLG KLK3 LAMA1 LAMC1 LEF1 LPAR3 MAPK1 MAPK8 MAPK9 MDM2 MSH6 MTOR MYC NCOA4 NFKB1 NFKB2 NFKBIA NKX3-1 NRAS PIK3CD PIK3R1 PIK3R2 PIK3R3 PLCB4 PPARD PRKCA PTEN PTGER4 PTK2 RAC1 RAD51 RALA RALBP1 RASGRP1 RASSF5 RB1 RBX1 RELA ROCK1 ROCK2 RXRA SKP2 SLC2A1 SMAD3 SMAD4 SOS2 STAT3 STAT5B STK4 TCF7L2 TP53 TPR TRAF1 TRAF2 TRAF3 TRAF5 VEGFA WNT10A WNT10B WNT5A WNT7B XIAP ZBTB16
